Paper: PMC7028943
Source: Rummagene, which extracts columns of genes from supplementary tables. Genes are given as human symbols even where the study used another organism, and not in the table's order.

Column: 41467_2020_14623_MOESM11_ESM.xlsx-Figure_4H-Unnamed_1
Genes (6): IL1A, IL1B, PDGFRB, SEMA5A, TRAF1, WNT2B

Column: 41467_2020_14623_MOESM11_ESM.xlsx-Figure_6B-Unnamed_1
Genes (5): COL1A1, GAPDH, GAS6, PDGFRB, RASA3

Column: 41467_2020_14623_MOESM9_ESM.txt--gene_name
Caption: expression and chromatin status were similarly and concordantly affected. Following these premises, we found 8**5**  Supplementary Data 5
Genes (75): ABTB2, ADPRHL1, ALDH1A2, ALDH3B1, ALPK2, ANTXR1, ARHGEF17, ATP5MC1, BDKRB1, CCDC80, CDC25B, CEBPD, CLDN15, COL18A1, COL1A1, COL4A1, COX14, CPSF7, CRIP1, DAG1, DAGLB, DDX54, DPYSL3, EFEMP1, EIF4B, ERBB3, EXOSC7, FASN, FGF18, GAS6, H2AX, HEG1, HSPA1A, HSPB1, INTS14, ITPK1, KIF26B, LACTB2, LSS, MAPRE2, MRPL11, MRPL24, NME4, NUDT16L1, OST4, PDGFRB, PHB2, PHLDB1, POLD2, PRR14, PSMB9, PTTG1IP, SECTM1, SEMA4A, SF3B4, SLC2A1, SMDT1, SPARC, SREBF1, STIM1, SUSD2, TAX1BP1, THEM6, TIMM8B, TKFC, TNS3, TP53, TPM1, TRAP1, TSEN54, UBE3B, UQCC2, VASN, ZNF503, ZNF512B

Column: 41467_2020_14623_MOESM6_ESM.txt--gene_id
Caption: hundreds of enriched RNAs compared to the correspondent Input (Fig. 1b and Supplementary Data 1–**2**)  Supplementary Data 2
Genes (842): AARS1, ABCC11, ABCF3, ABHD10, ABHD14A-ACY1, ACIN1, ACP3, ACTN1, ACTN4, ACY1, ADAM32, ADAM8, ADAM9, ADAR, ADAT1, ADD1, ADM5, AEBP1, AGBL3, AHNAK2, AKAP11, AKAP13, AKAP19, ALCAM, ALDOA, ALG11, ANKLE2, ANKRD11, ANKRD12, ANKRD17, ANKRD30BL, ANO7, ANTXR2, ANXA1, ANXA5, AP2B1, AP2M1, AP3M1, APLP2, APP, ARCN1, ARFGAP1, ARGLU1, ARHGAP18, ARHGAP21, ARHGAP22, ARHGAP24, ARHGAP31, ARHGEF7, ARIH2, ARL6IP6, ARPC5, ASCC3, ASPH, ATP13A3, ATP4B, ATP5F1A, ATP5ME, ATP6V1C2, ATP8B1, ATXN2, AXL, BAX, BBX, BCAS3, BCLAF1, BIN3, BIRC6, BIVM-ERCC5, BMP8A, BNIP3, BOD1L1, BOLA1, BSG, BZW1, C11orf68, C12orf75, C14orf119, C1QTNF9, C1orf50, C8orf76, C9orf152, CALD1, CALM1, CALU, CAND2, CANX, CAPN12, CAPN2, CAPZB, CAST, CBR4, CCAR2, CCDC138, CCDC50, CCDC80, CCDC88C, CCND1, CCNI, CCNL1, CCNL2, CCSER1, CCT3, CCT5, CD44, CD68, CDC16, CDC37, CDC42BPB, CDC5L, CDH11, CDH24, CDKL2, CDKN1A, CDR2, CEBPB, CELA1, CELSR2, CEP15, CEP170, CFB, CHCHD3, CHD3, CHD4, CHD6, CHD8, CHD9, CHFR, CHRNB2, CKAP2, CLEC11A, CLEC2D, CLN5, CLSTN1, CLTC, CNN3, CNOT1, COG6, COL12A1, COL1A2, COL20A1, COL4A2, COL5A1, COL6A3, COL7A1, COPA, COPB2, COPG1, COQ3, COTL1, CPT1C, CREB3, CRTAP, CRTC3, CSDE1, CTIF, CTNNA1, CTNNB1, CTSB, CUL4A, CUL7, DAXX, DBN1, DCAF13, DCBLD2, DCUN1D2, DDX27, DDX3Y, DEF8, DEK, DENND4C, DHRS12, DHX15, DHX30, DHX35, DNAJC3, DNALI1, DNTTIP2, DOCK3, DOCK5, DONSON, DOT1L, DRAP1, DSEL, DST, DSTN, DYNC1H1, DYNC1I2, DYNC1LI2, EBLN2, ECE1, ECH1, EFNB2, EGR1, EID1, EIF1, EIF2A, EIF2AK4, EIF2B5, EIF2S2, EIF3A, EIF3C, EIF3CL, EIF3G, EIF4A1, EIF4A2, EIF4G1, EIF4G3, ELF2, ELL3, ELOB, ELP2, EMC9, EMILIN2, EPB41L2, EPG5, EPRS1, ERAP1, ERCC1, ERCC5, ERGIC3, ERLIN2, ESPL1, EXOSC6, FAM114A1, FAM131A, FAM209A, FAM32A, FARP2, FAT1, FAXDC2, FBLN1, FBN1, FDFT1, FER1L6, FIP1L1, FKBP10, FLNB, FLNC, FMN2, FMNL2, FN1, FNDC3A, FNDC3B, FRAS1, FRMD4A, FSTL1, FTL, FXR1, FXYD5, G3BP2, G6PD, GALNT6, GAPDH, GCAT, GCNT7, GDI2, GFPT2, GHRH, GIGYF2, GLG1, GLT8D1, GNAS, GNB1, GNB1L, GNL2, GNL3, GNRH1, GOLGA3, GOLGA4, GOLGB1, GOLIM4, GP5, GPALPP1, GPAT4, GRAMD2A, GRIP2, GSN, GSPT1, GTF3A, GTF3C1, GYS1, H1-0, H2AC20, H2AC21, H2AC7, H2BC12, H2BC21, H3C12, H3C4, HCLS1, HCN2, HDAC2, HDGF, HDLBP, HECTD1, HFM1, HGF, HIF1A, HIVEP2, HLA-E, HM13, HMCES, HMGA1, HMGA2, HMGB2, HNRNPDL, HNRNPL, HNRNPM, HNRNPU, HNRNPUL1, HOOK2, HP1BP3, HPCAL1, HSP90AA1, HSP90B1, HSPA4, HSPA5, HSPH1, HUWE1, IDH3B, IFFO1, IFI16, IFT172, IFT46, IGF2BP2, IGFBP4, IGFBP5, IGFBP7, IL6R, ILF2, ILF3, ILRUN, ING2, INPP5B, IPO5, IQGAP1, IRAK1BP1, ITGA2, ITGA3, ITGA5, ITGB1, ITGB1BP2, ITM2B, ITPRID2, JAK1, JUNB, JUP, KARS1, KATNIP, KCNAB1, KCNH1, KDM1B, KDM5B, KDM5C, KIF5B, KLC4, KLHDC3, KPNB1, KRTCAP3, KTN1, LAMA4, LAMB2, LAMC1, LARP1, LARS1, LCT, LDLR, LHFPL5, LIN7B, LMAN1, LMO7, LNX1, LONP2, LPCAT2, LPIN2, LRP1, LRPAP1, LRR1, LRRC28, LRRFIP2, LRRTM2, LSAMP, LSM14B, LSM3, LTBP1, LTO1, MACF1, MAGED1, MAGED4B, MAML1, MANF, MAP1A, MAP1B, MAP3K15, MAP3K5, MAP4, MAP4K4, MAP6D1, MAP7, MARCHF1, MARCHF7, MATR3, MBD2, MBTPS1, MCL1, MEA1, MEAK7, MED22, METTL14, MEX3C, MGAT2, MGRN1, MIA3, MIB1, MIMS1, MKI67, MLH1, MME, MMP14, MMP2, MORF4L2, MOV10, MPDU1, MPHOSPH8, MRC2, MRPL2, MRPL24, MRPL52, MRPS6, MSN, MT2A, MTCL1, MTDH, MTIF3, MTNR1A, MVP, MXRA5, MYADM, MYC, MYG1, MYH9, MYL5, MYL6, MYL6B, MYLK, MYO10, MYO1B, MYO9B, MYOC, MYOF, NADK, NANOS1, NAP1L1, NARS1, NAV3, NBDY, NBEA, NBPF1, NBR1, NCAPD2, NCOA3, NDFIP2, NDUFB4, NEK10, NELFE, NEMF, NES, NFAT5, NFE2L1, NFIC, NFKBIA, NFS1, NID2, NIN, NIT2, NKTR, NOB1, NONO, NOP56, NOTCH2, NPM1, NPM3, NRAS, NRBP1, NRG1, NRM, NRP1, NT5E, NTAN1, NUCB1, NUCKS1, NUDT16L1, NUMB, NUP153, NUP58, NXPH4, ODAD3, OGA, OPA3, OPN1SW, OTULINL, OXR1, P2RY11, P3H1, P4HA2, PABPC1L, PALLD, PALM2AKAP2, PAPLN, PAPSS1, PARP14, PBRM1, PCBP1, PCDH11Y, PCDH18, PCM1, PCNP, PDCD6IP, PDE4DIP, PDE6B, PDGFRA, PDIA3, PDIA6, PDK2, PDS5B, PDXDC1, PEX19, PFDN5, PHIP, PHLDA1, PHLDB2, PIGK, PJA2, PKM, PKN3, PLAUR, PLD4, PLPPR3, PLS3, PLXNA1, PNISR, POLD2, POLQ, POLR1G, POLR2B, POLR3D, POLR3K, PPAN, PPAN-P2RY11, PPIP5K1, PPP1R13L, PPP1R15A, PPP1R18, PPP2R5D, PPP4C, PPP4R2, PPP4R3A, PRAM1, PREX1, PRKCG, PRKCSH, PRMT1, PRNP, PRP4K, PRPF40A, PRPF6, PRR7, PRRC2C, PSAP, PSMA7, PSMC4, PSMD2, PSMD4, PSMD7, PSME2, PSME3IP1, PTBP1, PTGS2, PTMA, PTPN1, PTPN13, PTPN14, PTPRG, PTPRK, PTX3, PYGB, PYGO2, QTRT1, RAB12, RAB3B, RAB7A, RAI14, RALBP1, RALY, RANBP2, RARB, RAVER2, RBBP6, RBCK1, RBM39, RBM5, RBM6, REST, RFC4, RGS3, RHBDF1, RHOC, RIOK3, RIPK2, RIPOR3, RLIM, RMC1, RNF213, RNF31, RNMT, ROBO2, ROCK1, ROMO1, RPGRIP1, RPL14, RPL17, RPL17-C18orf32, RPL24, RPL29, RPL3, RPL32, RPL36AL, RPL4, RPL5, RPL7A, RPN1, RPN2, RPS11, RPS6, RRBP1, RSL1D1, RSRP1, RTF2, RTRAF, S100A1, S100A13, SACS, SAMD10, SAP18, SARS1, SAV1, SCD5, SDCCAG8, SEC14L1, SEC23A, SEC24D, SEC31A, SEC61A1, SEMA3A, SEPTIN11, SEPTIN2, SEPTIN7, SEPTIN9, SERBP1, SERF2, SERP1, SERPINB10, SERPINB2, SERPINH1, SET, SETD5, SF3A3, SF3B1, SF3B2, SF3B3, SFPQ, SGCG, SH2B3, SH3KBP1, SH3PXD2A, SHANK1, SHC1, SHC4, SKIC2, SLC10A6, SLC25A30, SLC25A32, SLC25A37, SLC38A2, SLC38A8, SLC39A6, SLC47A1, SLC4A7, SLC4A8, SLC5A3, SLC6A6, SLC75A1, SLC9A7, SLC9D1, SLFN5, SMARCA1, SMARCA5, SMARCC2, SMC4, SMG1, SMIM29, SMTN, SNAPC5, SNAPIN, SNORC, SNRNP70, SNTB2, SNX29, SON, SPATA13, SPC24, SPOCD1, SPRY2, SPTAN1, SPTBN1, SRP14, SRPK1, SRPX, SRRM2, SRSF11, SS18L1, SSR1, SSR3, ST14, ST3GAL6, STAU1, STEAP1B, STT3B, SUGT1, SULF2, SUPT16H, SURF1, SVIL, SYN2, SYN3, SYNE1, SYNE3, SYT2, TACC1, TAF7, TARS1, TASOR2, TBC1D23, TBX2, TBX3, TCEAL8, TCF4, TCIM, TERF2IP, TEX29, TFDP1, TGFBR2, TGIF1, THAP9, THBS2, THOC1, TIMP3, TKT, TLN1, TM4SF1, TM9SF2, TMEM39A, TMEM43, TMEM70, TNC, TNFRSF19, TNPO1, TOMM34, TOP2B, TPBG, TPM1, TPM2, TPM3, TPM4, TPP2, TPR, TPT1, TRIB3, TRIM59, TRIO, TRIOBP, TSPAN9, TTC23L, TUBB3, TUBGCP2, TXNL1, TXNL4A, U2SURP, UBFD1, UBR4, UBXN4, UCHL3, UFM1, UGDH, USE1, USO1, USP14, USP19, USP7, UTP14C, UTS2B, UTY, VAPA, VARS1, VASP, VCAN, VCL, VEGFC, VEPH1, VHLL, VIM, VWA7, WDFY2, WDR1, WDR7, WLS, WWTR1, XPC, XPO6, XRCC5, XRCC6, YEATS2, YES1, YWHAB, YWHAG, ZBTB11, ZBTB22, ZBTB38, ZBTB47, ZHX1-C8orf76, ZMYM2, ZMYND8, ZNF207, ZNF24, ZNF385A, ZNF512B, ZNF516, ZNF532, ZNF638, ZNFX1, ZWILCH

Column: 41467_2020_14623_MOESM6_ESM.txt--gene_name
Caption: hundreds of enriched RNAs compared to the correspondent Input (Fig. 1b and Supplementary Data 1–**2**)  Supplementary Data 2
Genes (851): AARS1, ABCC11, ABCF3, ABHD10, ABHD14A-ACY1, ACIN1, ACP3, ACTN1, ACTN4, ACY1, ADAM32, ADAM8, ADAM9, ADAR, ADAT1, ADD1, ADM5, AEBP1, AGBL3, AHNAK2, AKAP11, AKAP13, AKAP19, ALCAM, ALDOA, ALG11, ANKLE2, ANKRD11, ANKRD12, ANKRD17, ANKRD30BL, ANO7, ANTXR2, ANXA1, ANXA5, AP2B1, AP2M1, AP3M1, APLP2, APP, ARCN1, ARFGAP1, ARGLU1, ARHGAP18, ARHGAP21, ARHGAP22, ARHGAP24, ARHGAP31, ARHGEF7, ARIH2, ARL6IP6, ARPC5, ASCC3, ASPH, ATP13A3, ATP4B, ATP5F1A, ATP5ME, ATP6V1C2, ATP8B1, ATXN2, AXL, BAX, BBX, BCAS3, BCLAF1, BIN3, BIRC6, BIVM-ERCC5, BMP8A, BNIP3, BOD1L1, BOLA1, BSG, BZW1, C11orf68, C12orf75, C14orf119, C1QTNF9, C1orf50, C8orf76, C9orf152, CALD1, CALM1, CALU, CAND2, CANX, CAPN12, CAPN2, CAPZB, CAST, CBR4, CCAR2, CCDC138, CCDC50, CCDC80, CCDC88C, CCND1, CCNI, CCNL1, CCNL2, CCSER1, CCT3, CCT5, CD44, CD68, CDC16, CDC37, CDC42BPB, CDC5L, CDH11, CDH24, CDKL2, CDKN1A, CDR2, CEBPB, CELA1, CELSR2, CEP15, CEP170, CFB, CHCHD3, CHD3, CHD4, CHD6, CHD8, CHD9, CHFR, CHRNB2, CKAP2, CLEC11A, CLEC2D, CLN5, CLSTN1, CLTC, CNN3, CNOT1, COG6, COL12A1, COL1A2, COL20A1, COL4A2, COL5A1, COL6A3, COL7A1, COPA, COPB2, COPG1, COQ3, COTL1, CPT1C, CREB3, CRTAP, CRTC3, CSDE1, CTIF, CTNNA1, CTNNB1, CTSB, CUL4A, CUL7, CYFIP1, DAXX, DBN1, DCAF13, DCBLD2, DCUN1D2, DDX27, DDX3Y, DEF8, DEK, DENND4C, DHRS11, DHRS12, DHX15, DHX30, DHX35, DNAJC3, DNALI1, DNTTIP2, DOCK3, DOCK5, DONSON, DOT1L, DRAP1, DSEL, DST, DSTN, DYNC1H1, DYNC1I2, DYNC1LI2, EBLN2, ECE1, ECH1, EFNB2, EGR1, EID1, EIF1, EIF2A, EIF2AK4, EIF2B5, EIF2S2, EIF3A, EIF3C, EIF3CL, EIF3G, EIF4A1, EIF4A2, EIF4G1, EIF4G3, ELF2, ELL3, ELOB, ELP2, EMC9, EMILIN2, EPB41L2, EPG5, EPRS1, ERAP1, ERCC1, ERCC5, ERGIC3, ERLIN2, ESPL1, EXOSC6, FAM114A1, FAM131A, FAM209A, FAM32A, FARP2, FAT1, FAXDC2, FBLN1, FBN1, FDFT1, FER1L6, FIP1L1, FKBP10, FLNB, FLNC, FMN2, FMNL2, FN1, FNDC3A, FNDC3B, FRAS1, FRMD4A, FSTL1, FTL, FXR1, FXYD5, G3BP2, G6PD, GALNT6, GAPDH, GCAT, GCNT7, GDI2, GFPT2, GGNBP2, GHRH, GIGYF2, GLG1, GLT8D1, GNAS, GNB1, GNB1L, GNL2, GNL3, GNRH1, GOLGA3, GOLGA4, GOLGB1, GOLIM4, GP5, GPALPP1, GPAT4, GRAMD2A, GRIP2, GSN, GSPT1, GTF3A, GTF3C1, GYS1, H1-0, H2AC12, H2AC17, H2AC20, H2AC21, H2AC7, H2BC12, H2BC17, H2BC21, H3C12, H3C4, HCLS1, HCN2, HDAC2, HDGF, HDLBP, HECTD1, HFM1, HGF, HIF1A, HIVEP2, HLA-E, HM13, HMCES, HMGA1, HMGA2, HMGB2, HNRNPDL, HNRNPL, HNRNPM, HNRNPU, HNRNPUL1, HOOK2, HP1BP3, HPCAL1, HSP90AA1, HSP90B1, HSPA4, HSPA5, HSPH1, HUWE1, IDH3B, IFFO1, IFI16, IFT172, IFT46, IGF2BP2, IGFBP4, IGFBP5, IGFBP7, IKBKG, IL6R, ILF2, ILF3, ILRUN, ING2, INPP5B, IPO5, IQGAP1, IRAK1BP1, ITGA2, ITGA3, ITGA5, ITGB1, ITGB1BP2, ITM2B, ITPRID2, JAK1, JUNB, JUP, KARS1, KATNIP, KCNAB1, KCNH1, KDM1B, KDM5B, KDM5C, KIF5B, KLC4, KLHDC3, KPNB1, KRTCAP3, KTN1, LAMA4, LAMB2, LAMC1, LARP1, LARS1, LCT, LDLR, LHFPL5, LIN7B, LMAN1, LMO7, LNX1, LONP2, LPCAT2, LPIN2, LRP1, LRPAP1, LRR1, LRRC28, LRRFIP2, LRRTM2, LSAMP, LSM14B, LSM3, LTBP1, LTO1, MACF1, MAGED1, MAGED4B, MAML1, MANF, MAP1A, MAP1B, MAP3K15, MAP3K5, MAP4, MAP4K4, MAP6D1, MAP7, MARCHF1, MARCHF7, MATR3, MBD2, MBTPS1, MCL1, MEA1, MEAK7, MED22, METTL14, MEX3C, MGAT2, MGRN1, MIA3, MIB1, MIMS1, MKI67, MLH1, MME, MMP14, MMP2, MORF4L2, MOV10, MPDU1, MPHOSPH8, MRC2, MRPL2, MRPL24, MRPL52, MRPS6, MSN, MT2A, MTCL1, MTDH, MTIF3, MTNR1A, MVP, MXRA5, MYADM, MYC, MYG1, MYH9, MYL5, MYL6, MYL6B, MYLK, MYO10, MYO1B, MYO9B, MYOC, MYOF, NADK, NANOS1, NAP1L1, NARS1, NAV3, NBEA, NBPF1, NBPF10, NBPF14, NBR1, NCAPD2, NCOA3, NDFIP2, NDUFB4, NEK10, NELFE, NEMF, NES, NFAT5, NFE2L1, NFIC, NFKBIA, NFS1, NID2, NIN, NIT2, NKTR, NOB1, NOL12, NONO, NOP56, NOTCH2, NPM1, NPM3, NRAS, NRBP1, NRG1, NRM, NRP1, NT5E, NTAN1, NUCB1, NUCKS1, NUDT16L1, NUMB, NUP153, NUP58, NXPH4, ODAD3, OGA, OPA3, OPN1SW, OTULINL, OXR1, P2RY11, P3H1, P4HA2, PABPC1L, PAGR1, PALLD, PALM2AKAP2, PAPLN, PAPSS1, PARP14, PBRM1, PCBP1, PCDH11Y, PCDH18, PCM1, PCNP, PDCD6IP, PDE4DIP, PDE6B, PDGFRA, PDIA3, PDIA6, PDK2, PDS5B, PDXDC1, PEX19, PFDN5, PHIP, PHLDA1, PHLDB2, PIGK, PJA2, PKM, PKN3, PLAUR, PLD4, PLPPR3, PLS3, PLXNA1, PNISR, POLD2, POLQ, POLR1G, POLR2B, POLR3D, POLR3K, PPAN, PPAN-P2RY11, PPIP5K1, PPP1R13L, PPP1R15A, PPP1R18, PPP2R5D, PPP4C, PPP4R2, PPP4R3A, PRAM1, PREX1, PRKCG, PRKCSH, PRMT1, PRNP, PRP4K, PRPF40A, PRPF6, PRR7, PRRC2C, PSAP, PSMA7, PSMC4, PSMD2, PSMD4, PSMD7, PSME2, PSME3IP1, PTBP1, PTGS2, PTMA, PTPN1, PTPN13, PTPN14, PTPRG, PTPRK, PTX3, PYGB, PYGO2, QTRT1, RAB12, RAB3B, RAB7A, RAI14, RALBP1, RALY, RANBP2, RARB, RAVER2, RBBP6, RBCK1, RBM15B, RBM39, RBM5, RBM6, REST, RFC4, RGS3, RHBDF1, RHOC, RIOK3, RIPK2, RIPOR3, RLIM, RMC1, RNF213, RNF31, RNMT, ROBO2, ROCK1, ROMO1, RPGRIP1, RPL14, RPL17, RPL17-C18orf32, RPL24, RPL29, RPL3, RPL32, RPL36AL, RPL4, RPL5, RPL7A, RPN1, RPN2, RPS11, RPS6, RRBP1, RSL1D1, RSRP1, RTF2, RTRAF, S100A1, S100A13, SACS, SAMD10, SAP18, SAV1, SCD5, SDCCAG8, SEC14L1, SEC23A, SEC24D, SEC31A, SEC61A1, SEMA3A, SEPTIN11, SEPTIN7, SEPTIN9, SERBP1, SERF2, SERP1, SERPINB10, SERPINB2, SERPINH1, SET, SETD5, SF3A3, SF3B1, SF3B2, SF3B3, SFPQ, SGCG, SH2B3, SH3KBP1, SH3PXD2A, SHANK1, SHC1, SHC4, SKIC2, SLC10A6, SLC25A30, SLC25A32, SLC25A37, SLC38A2, SLC38A8, SLC39A6, SLC47A1, SLC4A7, SLC4A8, SLC5A3, SLC6A6, SLC75A1, SLC9A7, SLC9D1, SLFN5, SMARCA1, SMARCA5, SMARCC2, SMC4, SMG1, SMIM29, SMTN, SNAPC5, SNAPIN, SNORC, SNRNP70, SNTB2, SNX29, SON, SPATA13, SPC24, SPOCD1, SPRY2, SPTAN1, SPTBN1, SRP14, SRPK1, SRPX, SRRM2, SRSF11, SS18L1, SSR1, SSR3, ST14, ST3GAL6, STAU1, STEAP1B, STT3B, SUGT1, SULF2, SUPT16H, SURF1, SVIL, SYN2, SYN3, SYNE1, SYNE3, SYT2, TACC1, TAF7, TARS1, TASOR2, TBC1D23, TBX2, TBX3, TCEAL8, TCF4, TCIM, TERF2IP, TEX29, TFDP1, TGFBR2, TGIF1, THAP9, THBS2, THOC1, TIMP3, TKT, TLN1, TM4SF1, TM9SF2, TMEM39A, TMEM43, TMEM70, TNC, TNFRSF19, TNPO1, TOMM34, TOP2B, TPBG, TPM1, TPM2, TPM3, TPM4, TPP2, TPR, TPT1, TRIB3, TRIM59, TRIO, TRIOBP, TSPAN7, TSPAN9, TTC23L, TUBB3, TUBGCP2, TXNL1, TXNL4A, U2SURP, UBFD1, UBR4, UBXN4, UCHL3, UFM1, UGDH, USE1, USO1, USP14, USP19, USP7, UTP14C, UTS2B, UTY, VAPA, VARS1, VASP, VCAN, VCL, VEGFC, VEPH1, VHLL, VIM, VWA7, WDFY2, WDR1, WDR7, WLS, WWTR1, XPC, XPO6, XRCC5, XRCC6, YEATS2, YES1, YWHAB, YWHAG, ZBTB11, ZBTB22, ZBTB38, ZBTB47, ZMYM2, ZMYND8, ZNF207, ZNF24, ZNF385A, ZNF512B, ZNF516, ZNF532, ZNF638, ZNFX1, ZWILCH
